Paper: PMC6362594
Gene lists read by software from the paper's tables and supplementary files (Rummagene). Names were converted to human gene symbols, whatever the organism studied; row order is not kept.

Column: 13059_2019_1637_MOESM3_ESM.xlsx-Sheet1-Supplementary_Table_2_Mean_gene_copy-number_ratios_of_cancer_associated_genes_across_the_cancer_cell_lines_panel
Caption: = 1.24 compared to deletions (median = 0.74) (Welch’s t test p value = 1.8e−**3**)  Table S2. Mean gene copy-number ratios of cancer associated genes across the cancer cell line panel. (XLSX 14 kb)
Genes (193): ABCB1 ACO1 ACVR1B ADAM10 ADCY1 AFDN AJUBA AKT1 ALK ANK3 APAF1 APC ARHGAP35 ARID1A ARID2 ARID5B ASPM ASXL1 ATM AXIN2 B2M BABAM2 BAP1 BCLAF1 BLTP1 BRAF BRCA1 BRCA2 CAD CARM1 CASP8 CAST CBFB CCAR1 CCND1 CDH1 CDK12 CDKN1A CDKN1B CDKN2A CEBPA CFH CHD4 CHD8 CHEK2 CIC CLTC CREBBP CSDE1 CTCF CTNNB1 CTNND1 CTTN CUL1 CYLD DDX5 DHX9 DICER1 DIS3 DNMT3A EGFR EIF4A2 ELF3 EP300 EPHA2 ERBB3 ERBIN ERCC2 EZH2 FAT1 FBN2 FBXW7 FGFR2 FGFR3 FLG FLT3 FN1 FOXA1 FOXA2 GATA3 GNAI1 GNAS GNPTAB GOT2 GPS2 GUSB H3-5 HLA-A HLA-B HMGXB4 HRAS HSP90AB1 HSPA8 IDH1 IDH2 ING1 INPPL1 IRS2 KALRN KEAP1 KIT KRAS LCP1 LZTR1 MAP2K1 MAP2K4 MAP3K1 MAP3K4 MAP4K3 MAST2 MAX MBD1 MECOM MED17 MED23 MET METTL14 MGA MMP2 MTOR MYB NCOR1 NCOR2 NEDD4L NF1 NFE2L2 NOTCH1 NR4A2 NRAS NSD1 NSD3 NTN4 NUP93 NUP98 PBRM1 PIK3CA PIK3R1 PLCG1 PPM1D PPP2R1A PPP6C PRKAR1A PRPF8 PTEN PTPN11 QKI RAC1 RAD21 RASA1 RB1 RHEB RHOA RPL5 RUNX1 SACS SETD2 SETDB1 SF3B1 SIN3A SMAD2 SMAD4 SMARCA4 SMARCB1 SOS1 SOX17 STK11 SUZ12 SYNE1 TBL1XR1 TBX3 TCF12 TCF7L2 TET2 TFDP1 TGFBR2 TJP2 TOM1 TP53 TP53BP1 TRIO TSC1 TXNIP U2AF1 VHL WT1 ZFHX3 ZFP36L1 ZFP36L2 ZMYM2 ZNF750 ZNF814 ZNF844 ZNF91
